Paper: PMC12302424
Gene lists read by software from the paper's tables and supplementary files (Rummagene). Names were converted to human gene symbols, whatever the organism studied; row order is not kept.

Column: mmc3.xlsx-Sheet1-Table_S3_PCR_primers_used_in_this_study
Genes (10): ANPEP, CD14, CTSL, CXCL8, FABP1, FN1, KRT20, OLFM4, PRAP1, TIMP1

Column: mmc5.xlsx-Sheet1-Unnamed_1
Genes (82): A1CF, ACE2, ACSL5, ANPEP, APOB, AQP11, BCL2L15, BST1, BST2, C8G, CD36, CFB, CNKSR3, CYP27A1, CYP2B6, CYP2D6, CYP4F2, DDC, DGKA, DKK4, EDN3, ENPP7, FABP1, FABP2, FAM13A, FKBP1B, FOXJ3, GATA4, GDA, GPRIN3, GSTA1, HLA-DRB5, IFIH1, IFITM1, INPP5J, LEAP2, LTBP1, MAF, MEP1A, MEP1B, MGAM, MKLN1, MLN, MS4A10, MYCN, MYO1A, NAALADL1, NAT8, NCKAP5, NR5A2, OSGIN1, PANK1, PDZK1, PEPD, PHGR1, PKIB, PLA2G12B, PLEKHG6, PLS1, RAD18, RBP2, SEC16B, SEMA6D, SLC11A2, SLC16A4, SLC17A4, SLC23A1, SLC25A34, SLC28A1, SLC2A2, SLC3A1, SLC4A7, SLC7A9, SUCLA2, SULT1A2, TM6SF2, TMPRSS15, TNNC2, TREH, UNC5CL, VIL1, XPNPEP2

Column: mmc6.xlsx-Table_S7_Differential_genes_e-Table_S6_Differential_genes_expressed_in_epithelial_cells_between_H_pylori_and_H_pylori-_tissues_FC_1_5_P_0_05
Genes (70): ADIRF, ALDOB, ANPEP, APOA1, ARC, CEACAM5, CEACAM6, CES2, CHGB, CLDN3, CLDN7, CLU, CPE, CRIP1, DMBT1, EGR3, EGR4, ERO1B, FABP1, FABP2, GAST, GC, GKN1, GPA33, HAP1, HSPA1A, IFI27, IGFBP7, IL32, ISG15, JCHAIN, JUND, KRT20, LGALS3, LGALS4, LIPF, LYZ, MKI67, MT-ND6, MUC13, MUC17, MUC6, NPW, OLFM4, PCSK1N, PCSK2, PGC, PHGR1, PIGR, PRAP1, PRSS3, REG1A, REG4, RPS4Y1, S100A10, S100A11, S100A14, S100A4, S100A6, SCG5, SCGB2A1, SHISAL2B, SLC4A7, SMIM24, SST, TMPRSS15, TPM1, TPM3, TTR, TUBA1A

Column: mmc7.xlsx-Table_S8_DEGs_between_CAFs_and-Table_S7_Differential_genes_expressed_between_CAFs_and_normal_fibroblasts_FC_1_5_P_0_05
Genes (499): ABCA8, ABCC4, ABL2, ACP5, ACSL4, ACTB, ACTG1, ADAM28, ADAMTS4, ADAMTSL1, ADGRL3, ADIRF, AFF3, AGT, AHNAK2, ALDH2, ALKAL2, ANGPT1, ANGPTL6, ANK2, ANTXR2, ANXA1, ANXA2, APLP2, APOD, APOE, ARHGAP28, ARHGAP6, ARID5B, ARL4C, ARL6IP5, ARPC1B, ARRDC3, ASPN, ATF3, ATP1B1, BARX1, BASP1, BGN, BHLHE40, BHLHE41, BMP2, BMP4, BMP5, BST2, C1QL1, C1QTNF3, C1orf21, C3, C7, CALD1, CAMK4, CARD16, CAV1, CCDC102B, CCDC68, CCDC80, CCL3, CCL4, CCL5, CCN1, CCN5, CD24, CD248, CD302, CD55, CD59, CD69, CD74, CD83, CDC50A, CEBPD, CEMIP, CEP85L, CFB, CFD, CFDP1, CFL1, CHCHD10, CHI3L1, CHRDL1, CHRDL2, CIB2, CIBAR1, CILP, CIRBP, CLEC2B, CLU, CNTFR, COL10A1, COL14A1, COL15A1, COL1A1, COL27A1, COL4A5, COL4A6, COL5A1, COL6A1, COL6A2, COL6A3, COL8A1, COMP, COTL1, COXFA4, COXFA4L3, CPE, CPED1, CPM, CRABP2, CRIP1, CRISPLD2, CRYBG3, CST1, CSTB, CTHRC1, CTSC, CTSH, CTSK, CTSL, CTSS, CXCL1, CXCL14, CXCL2, CXCL3, CXCL8, CYBA, CYGB, CYP1B1, CYS1, DAB2, DACH1, DDHD1, DDIT4, DDX3Y, DENND2B, DEPP1, DMD, DMKN, DNAJA1, DPT, DPYSL3, DSE, DUSP2, ECE1, EDIL3, EDNRB, EFCC1, EFEMP1, EGR3, ELF3, ELN, EMID1, EMILIN1, EMP1, EMP2, ENHO, ENO1, ENPP2, ENPP6, EPB41L2, F2R, F3, FAM107B, FAM13C, FAM89A, FAP, FARP1, FAT4, FBLN1, FBLN2, FBN1, FBN2, FBXO21, FGF7, FGF9, FHL1, FIP1L1, FN1, FNDC1, FNDC3B, FOXF1, FOXF2, FSTL1, FTH1, FTL, FXYD1, G0S2, GADD45A, GADD45G, GAPDH, GAST, GATM, GCLC, GEM, GFRA1, GJB2, GMFG, GNAI1, GPNMB, GPR183, GPRC5A, GPX3, GREM1, GRIA4, GRK5, GSN, HAAO, HACD4, HAPLN1, HAS2, HES1, HHIP, HILPDA, HIPK2, HLA-DPA1, HLA-DPB1, HLA-DQA1, HLA-DQB1, HLA-DRA, HLA-DRB1, HLA-DRB5, HMGB1, HMGN2, HOPX, HSD17B2, HSPA2, HSPA5, HSPA8, HSPG2, HSPH1, HTRA3, ICAM1, ID1, ID3, IER3, IFI16, IFI30, IGF1, IGFBP3, IGFBP4, IGFBP6, IGFBP7, IL1B, IL1R1, IL32, IL6, INHBA, IRAG1, ISLR, ITGA1, ITGA10, ITGA8, ITGBL1, ITM2C, JCHAIN, JPT1, KAT6B, KDM6B, KLF4, KLF6, KREMEN1, LAMA4, LAMA5, LAMB1, LAMC1, LAPTM5, LCP1, LDHA, LHFPL6, LIMCH1, LIMS1, LMNA, LOXL2, LRP4, LSP1, LTBP4, LUM, LXN, LYZ, MAMDC2, MAP1B, MAP3K8, MARCKS, MCTP2, MEDAG, METRNL, MFAP4, MFAP5, MGAT5, MGLL, MGP, MGST1, MMP14, MMP3, MRPS6, MT2A, MUC1, MXRA5, MYADM, NAMPT, NCOA7, NDRG1, NEGR1, NEO1, NFATC1, NFKBIA, NFKBIZ, NID1, NOVA1, NPC2, NPTN, NPY, NR2F1, NR2F2, NR3C1, NRG1, NRP1, NSG1, NUDT4, OBSCN, OGN, OMD, OSBPL1A, OSR2, OTULINL, PAPPA, PBXIP1, PCDH17, PCDH18, PCSK6, PDE5A, PDGFD, PDGFRA, PDGFRB, PDK4, PDLIM1, PDLIM3, PDZRN3, PER3, PFKFB3, PGC, PHACTR2, PHF14, PHLDA1, PHLDA2, PI16, PIEZO2, PIK3R1, PIM3, PITX1, PKIG, PKM, PLA2G2A, PLAT, PLAUR, PLEKHA5, PLEKHH2, PLK3, PLPP1, PLPP3, POSTN, PPIC, PPP1R14A, PRELP, PREX2, PRKAR2B, PRKG1, PROM1, PRRX1, PRSS12, PRSS23, PTCH1, PTEN, PTGDR2, PTGER2, PTGER4, PTGS1, PTGS2, PTN, PTPRC, PTPRE, PXDN, RAB31, RAMP1, RARRES1, RBMS3, RBP1, RBP4, RBPMS, RCAN2, RCN3, RCSD1, RECK, RFLNB, RGCC, RGS10, RGS16, RND3, RPS4Y1, RPS6KA2, RPS6KA5, RRAD, RSPO3, S100A10, S100A11, S100A16, S100A6, S100A9, SCPEP1, SDC2, SEMA3C, SEMA3E, SEMA4D, SEMA5A, SERPINB6, SERPINB9, SERPINE1, SERPINE2, SERPINF1, SERPINH1, SERTAD1, SFRP1, SFRP2, SFRP4, SGCE, SH3BGRL3, SH3BP5, SLIT3, SLITRK6, SNAI2, SOCS3, SOD2, SOD3, SOX6, SPARC, SPHK1, SPON1, SPP1, SPRY1, SQSTM1, SRGN, STEAP1, STXBP6, SULF1, SVIL, SYNPO2, TBX2, TBX3, TCF21, TCF4, TFPI, TGFBI, THBD, THBS1, THBS2, THBS4, THY1, TIMP1, TIMP3, TM4SF1, TMEM100, TMEM119, TMEM176A, TMEM176B, TMEM204, TMSB10, TMSB4X, TNFAIP2, TNFAIP3, TNFAIP6, TNFRSF12A, TNS2, TNXB, TOX, TPM3, TRPA1, TSC22D3, TSPAN12, TSPAN33, TTC3, TUBA1B, TUBA1C, TUBB3, TUSC3, TXN, TXNIP, TYMP, TYROBP, UGCG, UNC5C, VMP1, VSTM2A, WFDC1, WLS, WNT4, WNT5A, ZBTB16, ZBTB20, ZNF208

Column: mmc8.xlsx-Table_S9_The_significant_DEGs-Table_S8_Differential_genes_expressed_in_fibroblasts_between_H_pylori_and_H_pylori-_tissues_FC_1_5_P_0_05_related_to_Figure_7
Genes (157): ABCA8, ACTA2, ACTB, ACTG1, ADIRF, APOD, AREG, ARL4C, ARPC1B, BGN, BMP4, BRD2, C1R, C3, C7, CCDC102B, CCDC80, CCL3, CCL4, CCL5, CCNL1, CD74, CEBPD, CFB, CHI3L1, CIRBP, COL1A1, COL6A3, COL8A1, COMP, COTL1, COXFA4L3, CPM, CRABP2, CRISPLD2, CRYAB, CST1, CTHRC1, CTSS, CXCL1, CXCL2, CXCL3, CXCL8, CYBA, DNAJB1, DPT, EFEMP1, ENO1, FAP, FBN1, FGF7, FN1, FOS, FOSB, FTH1, FXYD1, G0S2, GADD45B, GADD45G, GAPDH, GAST, GREM1, HEXIM1, HILPDA, HLA-B, HLA-DPA1, HLA-DPB1, HLA-DQA1, HLA-DQB1, HLA-DRA, HLA-DRB1, HLA-DRB5, HOPX, HSPA1A, HSPA1B, HSPA2, HTRA3, ID1, ID3, IFI30, IFI6, IGFBP4, IL1B, IL32, IL6, INHBA, ISG15, ITGBL1, JUN, JUNB, KLF4, LSP1, LTBP4, LUM, LXN, LY6E, MAFB, MFAP5, MGP, MT2A, NSG1, PCSK6, PDGFD, PDGFRA, PDK4, PFN1, PGC, PI16, PIK3R1, PKM, PLA2G2A, POSTN, PPP1R14B, PRELP, PRSS23, RARRES1, RBP4, RPS4Y1, S100A10, S100A11, S100A16, S100A6, SERPINE2, SERPINF1, SFRP2, SFRP4, SH3BGRL3, SOCS3, SOD2, SOX4, SOX6, SPRY1, SRGN, SRSF7, SST, STEAP1, SULF1, TAGLN, THBS1, THBS2, THBS4, THY1, TIMP1, TIMP3, TLE4, TMEM100, TMSB10, TNC, TNFAIP3, TNFRSF12A, TPM4, TSC22D3, TSPAN12, TXNIP, TYMP, VSTM2A, ZBTB16

Column: mmc9.xlsx-Table_S5-Table_S9_Signature_related_gene_sets_used_in_macrophage_analysis
Genes (19): CCL5, CCR7, CD40, CD80, CD86, CXCL10, CXCL11, CXCL9, FCGR1A, IDO1, IL1A, IL1B, IL6, IRF1, IRF5, KYNU, MARCO, NOS2, TNF

Column: mmc9.xlsx-Table_S5-Unnamed_1
Genes (46): ARG1, ARG2, CCL13, CCL17, CCL18, CCL20, CCL22, CCL24, CCL4, CD163, CD200R1, CD274, CD276, CLEC7A, CSF1R, CTSA, CTSB, CTSD, EGF, FASLG, FCER2, FN1, IL10, IL1R2, IL1RN, IL4R, IRF4, LYVE1, MARCO, MMP14, MMP19, MMP9, MRC1, MSR1, PDCD1LG2, TGFB1, TGFB2, TGFB3, TNFSF12, TNFSF8, VEGFA, VEGFB, VEGFC, VEGFD, VTCN1, WNT7B

Column: mmc9.xlsx-Table_S5-Unnamed_2
Genes (10): IL10, IL11, IL13, IL18BP, IL1R2, IL1RN, IL4, TGFB1, TNFRSF1A, TNFRSF1B

Column: mmc9.xlsx-Table_S5-Unnamed_3
Genes (10): CCL13, CCL17, CCL2, CCL22, CCL3, CCL5, CCL7, CCL8, IL1B, TNF

Column: mmc10.xlsx-Table_S11_The_significant_DEGs-Table_S10_Differential_genes_expressed_in_myeloid_cells_between_H_pylori_and_H_pylori-_tissues_FC_1_5_P_0_05
Genes (66): ABL2, APOBEC3A, APOC1, APOE, AREG, CCL18, CCL20, CCL3, CCL4, CD14, CD300E, COXFA4L3, CTSB, CTSL, CXCL1, CXCL10, CXCL2, CXCL3, CXCL9, DNASE1L3, DUSP2, EREG, FCER1A, FCGR2A, FCGR3A, FOLR2, FTH1, G0S2, GAST, GBP1, GK, GLUL, HBEGF, HLA-DQA2, HLA-DRB5, IER3, IFITM3, IL1B, IL1RN, IL7R, INHBA, ISG15, LDHA, MMP12, MMP9, OSM, PGC, PLAUR, PMP22, RETN, RNASE1, RPL23, RRAD, S100A10, SLC16A10, SLC25A37, SLC2A3, SLC40A1, SOD2, SPP1, TGM2, TIMP1, TNIP3, TYMP, VAMP5, VMO1
